Source: Rummagene, which extracts columns of genes from supplementary tables. Genes are given as human symbols even where the study used another organism, and not in the table's order.

Genes (7): ESR1, GAPDH, IGF1, MAPK14, MMP9, NOS3, SRC
Column: 12906_2025_Article_4771.nxml-Table_1-Genes

Paper: PMC11889937
